Paper: PMC6817561
Source: Rummagene, which extracts columns of genes from supplementary tables. Genes are given as human symbols even where the study used another organism, and not in the table's order.

Column: fimmu-10-02388.nxml--TLR
Caption: an anti-tumor effect in different types of cancer; some key ones are listed in **Table 2**  TLR ligands as efficient anti-tumor agents in different models of cancerTLR2/4TLR3TLR3 and TLR7/8TLR4TLR5TLR7TLR7/8 and 9TLR7 and TLR9TLR9
Genes (5): TLR3, TLR4, TLR5, TLR7, TLR9
